Source: Rummagene, which extracts columns of genes from supplementary tables. Genes are given as human symbols even where the study used another organism, and not in the table's order.

Genes (5): C2, C4A, C5, C6, C9
Column: ADVS-11-2304948-s001.pdf-4-Position

Paper: PMC11462293
